Paper: PMC11137010
Gene lists read by software from the paper's tables and supplementary files (Rummagene). Names were converted to human gene symbols, whatever the organism studied; row order is not kept.

Column: 41467_2024_48982_MOESM1_ESM.pdf-0-COC
Genes (11): C5, C9, C2, C3, SUPT20H, BBS9, C12orf57, PLAC8, C4A, C7, C6

Column: 41467_2024_48982_MOESM1_ESM.pdf-24-Atom
Genes (10): PLAC8, C2, C5, C9, C4A, SUPT20H, C12orf57, C7, C6, C3

Column: 41467_2024_48982_MOESM1_ESM.pdf-27-C17
Genes (8): C5, C2, C3, C6, C9, C4A, SUPT20H, CKLF

Column: 41467_2024_48982_MOESM1_ESM.pdf-27-N1
Genes (8): C12orf57, C6, C7, C3, C9, C5, C2, C4A

Column: 41467_2024_48982_MOESM1_ESM.pdf-27-C21
Genes (8): C3, C7, C12orf57, C9, CKLF, C4A, C6, C5

Column: 41467_2024_48982_MOESM1_ESM.pdf-38-N1
Genes (7): C4A, C7, C5, C3, C9, C2, C6
